Paper: PMC13785321
Source: Rummagene, which extracts columns of genes from supplementary tables. Genes are given as human symbols even where the study used another organism, and not in the table's order.

Column: Supplementaryfile1.docx-3-Regulon
Genes (49): KLF6, NFIA, KLF10, KLF4, ZNF706, HIF1A, STAT3, NFE2L2, JUND, FOS, PRRX1, TCF21, NOTCH3, FOSB, ZNF207, ATF4, JUNB, FOXP1, TSC22D1, SNAI2, NR4A2, NR2F2, JUN, TCF4, HES1, CEBPB, ZNF428, ATF3, RARRES1, NFIC, MYC, EGR1, MEF2C, CEBPD, RUNX1, TSC22D3, ETS1, IRF1, NFIB, SOX4, KLF9, ETS2, BHLHE40, NOTCH4, MAFF, HES4, NR4A1, NCOA7, KLF2

Column: Supplementaryfile1.docx-4-Ligand
Genes (50): HLA-B, SERPING1, HLA-DRA, CALR, APOE, FAM3C, HSPG2, ICAM1, EFEMP1, SFRP2, NUCB2, PECAM1, PTN, MDK, APP, CCL11, CXCL14, CD99, CCN2, CLEC11A, GPNMB, ANXA1, TFPI, GLG1, RTN4, GRN, CALM1, CCN1, VWF, HSP90B1, CXCL12, SERPINE2, LGALS3, HMGB2, CFH, FBN1, HLA-A, PSAP, LRPAP1, CD320, CCL2, COL4A1, HLA-C, HLA-E, PLAT, TNFSF10, A2M, NID1, C3, LAMB1

Column: Supplementaryfile1.docx-6-Ligand
Genes (18): COL1A2, LAMC1, COL4A2, COL6A3, CLEC2B, SPP1, MDK, APP, FN1, LAMB2, COL1A1, CXCL12, COL6A2, COL4A1, LAMA4, COL6A1, LAMB1, MIF

Column: Supplementaryfile1.docx-6-Receptor
Genes (5): KLRB1, CD44, NUCLEOLIN, CXCR4, CD74

Column: Supplementaryfile1.docx-7-Gene
Genes (48): SLPI, DES, FABP4, CCL19, CXCL11, COMP, HSPA6, MMP13, LYVE1, CXCL5, EPYC, SAA1, APLN, CST1, PCP4, CXCL1, TFPI2, HP, MMP1, PLA2G2A, THBS4, CCL13, SFRP4, MT1G, CXCL8, MMP3, CCL21, CXCL6, SLN, APOD, ACTG2, UPK3B, MMP11, AREG, CST4, ACKR1, IL24, MMP9, CHI3L1, CXCL10, JCHAIN, CXCL13, CCL20, IL6, IL11, ESM1, SELE, IGFL2

Column: Supplementaryfile1.docx-8-Gene
Genes (7): MXI1, SLC2A1, CA9, HIF1A, ENO1, SLC16A3, SEMA3B

Column: Supplementaryfile1.docx-12-Gene
Genes (50): PROX1, GPC3, CHI3L1, LYVE1, OSR2, C16orf89, SHISA3, CEMIP, CCL21, MMP9, SLC39A8, IL11, CXCL5, MMP3, KRT24, CLDN11, SFRP1, SFRP2, TREM1, MMP1, CFD, IGF1, LAPTM5, IL24, NTS, MFAP5, SBSN, CCN5, PI16, CXCL6, CD55, CLEC3B, MGP, PLA2G2A, VEGFD, DPT, C1QTNF3, MMRN1, PCOLCE2, IGFBP6, SERPINE2, COL7A1, C3, WNT5A, CILP, CES1, SLPI, EFEMP1, PLAU, IL7R
